Paper: PMC6825310
Source: Rummagene, which extracts columns of genes from supplementary tables. Genes are given as human symbols even where the study used another organism, and not in the table's order.

Column: pnas.1903485116.sd04.xlsx-Sheet1-Node
Genes (9): PTEN, TCEAL1, BBC3, BCL2L11, BNIP3, CDKN2A, TRAP1, VEGFA, RB1

Column: pnas.1903485116.sd06.xlsx-Sheet1-Gene_Name
Genes (62): BCL2L11, BCL2, MCL1, EZH2, BAX, BBC3, EGLN1, RPS6KA1, CDK2, CDK4, CASP9, FZD1, PTEN, CDKN2B, MAPK1, BCL2L2, TWIST1, PTGS2, TP53, ETV4, FOS, BNIP3, MAX, LRP6, PIK3CA, TCF7L1, RAF1, CDKN1B, CDKN2A, BAD, CASP3, PTGER4, DVL1, ELK1, MDM2, AKT1, CCND1, BCL2A1, KRAS, MYC, E2F1, CCNE1, PMAIP1, CTNNB1, MAP2K1, MAPK14, GSK3B, FOXO3, MXD1, TGFB1, EGFR, BAK1, HIF1A, ETS2, VEGFA, RB1, VHL, BCL2L1, TGFBR1, LRP5, TRAP1, CDKN1A
